Gene lists read by software from the paper's tables and supplementary files (Rummagene). Names were converted to human gene symbols, whatever the organism studied; row order is not kept.

Genes (6): MC1R, IRF4, MYPN, DLEU7, CDK10, EXOC2
Column: v1.xml-Table_4-Genea

Paper: PMC4486315
